Paper: PMC9214048 (part 2 of 2)
Gene lists read by software from the paper's tables and supplementary files (Rummagene). Names were converted to human gene symbols, whatever the organism studied; row order is not kept.

Column: mmc2.csv--Plac-TSC_vs_PSC_d0_839
Genes (821): A4GALT, AAK1, AAMP, ABCC5, ABCG2, ACOX1, ACSL1, ACSL3, ACSS2, ACTN1, ACTN4, ADAM10, ADAM15, ADAM8, ADAM9, ADAMTS1, ADAMTSL4, ADGRL2, ADGRL3, ADK, AFF4, AGL, AGRN, AHNAK, AKAP13, AKR1B1, ALAS1, AMOT, AMOTL1, ANK1, ANKIB1, ANO6, ANPEP, ANXA1, ANXA11, ANXA2, ANXA3, ANXA5, ANXA6, ANXA7, AP1B1, AP1S1, AP2A1, AP2M1, AP3B1, APLP2, APMAP, AQP3, ARF1, ARF4, ARF6, ARFGEF2, ARHGAP18, ARHGAP29, ARHGAP5, ARHGDIB, ARHGEF12, ARID3A, ARL4C, ARL6IP1, ARL6IP5, ARL8B, ARPC2, ARRB1, ARRDC3, ATF3, ATMIN, ATP10D, ATP13A3, ATP1A1, ATP2B4, ATP5F1E, ATP6AP1, ATP6V0D1, ATP6V0E1, ATP6V1A, ATP6V1B2, ATP6V1E1, ATP7B, ATRN, B2M, B4GALT1, BAD, BCAP31, BHLHE40, BIN2, BIRC6, BLTP1, BRDT, BTG1, BZW2, C12orf75, C1orf115, C2orf72, CA12, CALM1, CALM3, CALR, CALU, CAMK2D, CAMSAP2, CANX, CAP1, CAPN1, CAPN2, CAPN6, CAPZA1, CAST, CAVIN1, CCDC47, CCND1, CCNE1, CCNL1, CCSAP, CCSER2, CD151, CD164, CD274, CD276, CD46, CD47, CD55, CD59, CD63, CD9, CDC25B, CDC37, CDC42, CDC42BPA, CDC50A, CDCP1, CDH1, CDH5, CDK2, CDKN1A, CDKN1C, CDV3, CEBPA, CEMIP2, CERCAM, CGA, CGB3, CGB5, CGB8, CHCHD2, CHMP1A, CHP1, CHPF, CLDN4, CLDN7, CLIC1, CLIC4, CLIP1, CLMP, CLPB, CLTA, CLU, CMPK1, CMTM6, CNN3, COBLL1, COL12A1, COL1A2, COL4A1, COL4A2, COL5A1, COL6A1, COL9A3, COLEC12, COLGALT1, COPA, COPB1, COPB2, COPG1, CORO1B, CORO1C, COTL1, CPD, CPEB4, CPVL, CRAT, CRIM1, CRK, CROT, CRYBG1, CRYBG2, CRYZ, CSF3R, CSRP1, CTDSPL, CTNNA1, CTNNB1, CTNND1, CTSA, CTSB, CTSH, CTSL, CTTN, CYB5B, CYB5R1, CYFIP1, CYP11A1, CYP19A1, CYSTM1, DAB2, DAG1, DAP3, DDB1, DDOST, DDX3X, DEGS1, DENND5A, DEPP1, DGKD, DHCR7, DHX32, DKK3, DLG5, DMXL2, DNAJC3, DNAJC5, DNM2, DOCK9, DPP4, DRAM1, DSC2, DSC3, DSG2, DSP, DSTN, DTX4, DUSP5, DVL3, DYNC1H1, DYSF, ECE1, EDEM1, EDEM2, EDEM3, EDF1, EFEMP1, EFNB2, EGFR, EGLN3, EHD1, EIF4G2, ELOVL1, ELOVL5, EMC10, ENPEP, ENTPD6, EPAS1, EPHA2, EPHB4, EPS8L2, ERGIC3, ERMP1, ERRFI1, ERVH48-1, ERVV-2, ERVW-1, ESRRG, ESYT2, ETF1, ETFA, EVI5, EZR, F11R, F2RL1, FABP7, FADS1, FADS2, FADS3, FAM120A, FAR2, FBLN1, FBLN2, FBN2, FBXW5, FDPS, FEZ2, FHDC1, FLNB, FLNC, FLVCR2, FN1, FNDC3B, FOLR1, FOS, FOXO4, FREM2, FRMD6, FSTL1, FSTL3, FTL, FURIN, FYTTD1, GAB1, GAB2, GABARAPL1, GALNT2, GAN, GANAB, GATA2, GATA3, GDE1, GIPC1, GJA5, GLB1, GLDC, GM2A, GNA12, GNAS, GNE, GNG12, GNS, GOLGA4, GOLGB1, GOLPH3, GPC1, GPRC5A, GPX1, GPX4, GRAMD2A, GRAMD2B, GRB2, GREB1L, GRHL1, GSK3B, GSN, GUK1, GYS1, H1-0, HDLBP, HEG1, HERC1, HEXB, HIC2, HIP1R, HIPK3, HLA-E, HMG20B, HMGCS1, HMOX1, HOPX, HSD17B1, HSD3B1, HSPA1B, HSPA2, HSPA5, HSPB1, HSPB8, HSPG2, IARS2, IFI6, IFNGR1, IGF2, IGF2R, IGSF3, IL1R1, IL6ST, INF2, INPPL1, INSIG1, INSR, IQGAP1, ITCH, ITGA2, ITGA3, ITGA5, ITGA6, ITGAV, ITGB4, ITIH5, ITM2B, ITPRID2, ITSN1, JADE2, JCAD, JPH2, JUND, JUP, KANK4, KDELR2, KLF6, KMT2C, KRT18, KRT19, KRT23, KRT7, KRT8, L1CAM, LAMA1, LAMA5, LAMB1, LAMB2, LAMB3, LAMC1, LAMC2, LAMP1, LAMP2, LCP1, LDLR, LEPROT, LGALS1, LGALS3, LGALS8, LGR4, LIFR, LIMA1, LIMK2, LIN28B, LIPG, LMAN2, LMNA, LMO4, LPCAT3, LRP1, LRP10, LRP2, LRPAP1, LRRC1, LRRFIP1, LSS, LY6E, LYN, M6PR, MACROH2A1, MAFK, MAGED1, MAGT1, MAN1A2, MAN2A1, MAP2K2, MAP3K1, MAP4K4, MAVS, MBD3, MBNL2, MBNL3, MCFD2, MDM2, MED13, MFAP5, MFSD12, MGAT1, MGAT4A, MGLL, MGST3, MICAL2, MICALL1, MME, MMP14, MMP19, MOGS, MORC4, MPP7, MPRIP, MPZL1, MSMO1, MSX2, MTMR4, MTPN, MTUS1, MUC15, MVD, MVP, MXRA8, MYCBP2, MYH14, MYH9, MYL12B, MYL6, MYO1B, MYO1C, MYO1D, MYO5B, MYO7A, MYO9B, MYOF, NABP1, NCOA3, NCOA4, NDFIP2, NECTIN1, NECTIN3, NECTIN4, NEK6, NET1, NEU1, NF1, NIBAN2, NID1, NLRP2, NPEPPS, NPTN, NQO1, NRIP1, NUCB1, NUCB2, OAZ1, ODC1, OLR1, OPHN1, OPN3, OPTN, OS9, OVOL1, P4HB, PACSIN2, PAM, PAPOLA, PARD6B, PARVA, PDIA3, PDIA6, PDLIM1, PDXK, PEBP1, PEDS1, PEG10, PEG3, PERP, PFKFB4, PFKP, PGF, PHLDB2, PICALM, PIEZO1, PIK3C2A, PIK3R1, PITRM1, PKP2, PKP3, PLAAT3, PLD3, PLEC, PLEKHA6, PLIN2, PLIN3, PLK2, PLOD1, PLS1, PLXNB1, PLXND1, POR, PPARG, PPIB, PPP1CB, PPP4R1, PRDX5, PRELID3B, PRKAR2A, PRKCH, PRKCZ, PRSS12, PRTG, PSAP, PSG2, PSG5, PSG6, PSMD2, PTEN, PTGES, PTN, PTPN1, PTPRF, PTPRM, PTTG1IP, PYGL, QSOX1, RAB11A, RAB11FIP1, RAB11FIP4, RAB1A, RAB31, RAB5B, RAB6A, RAB7A, RAD23B, RALBP1, RALGAPA2, RASA1, RBM3, RBM47, RCN1, RCOR1, RDX, REEP3, RHOA, RHOB, RHOC, RHOU, RIC8A, RP2, RPL14, RPL18, RPL32, RPLP2, RPN1, RPN2, RPS13, RPS19, RPS21, RPS5, RPS6KA3, RPS6KA4, RRBP1, RTN4, RXRA, S100A10, S100A11, S100A16, S100A6, S100P, SARAF, SARS1, SAT1, SCARA3, SCARB2, SCD, SDC1, SDC4, SDCBP, SEC23B, SEC24C, SEC31A, SEC61A1, SECISBP2L, SEL1L, SELENOI, SELENOT, SEMA7A, SEPTIN11, SERINC1, SERINC3, SERPINE1, SETD3, SETD7, SFN, SFXN1, SGK1, SGPP1, SH2D4A, SH3BGRL2, SH3BP4, SH3BP5, SH3GLB2, SHISA5, SHTN1, SIAH2, SIN3B, SKP2, SLC12A4, SLC12A9, SLC13A4, SLC16A3, SLC17A5, SLC1A3, SLC20A2, SLC25A1, SLC27A6, SLC2A1, SLC35F2, SLC35F6, SLC38A9, SLC39A8, SLC39A9, SLC3A2, SLC40A1, SLC43A2, SLC44A2, SLC49A4, SLC4A2, SLC5A3, SLC5A6, SLC60A2, SLC7A2, SLC7A6, SLC7A7, SLC7A8, SLK, SMARCA2, SMG5, SND1, SNX13, SNX14, SNX18, SNX2, SNX3, SNX5, SNX6, SOAT1, SOCS6, SORT1, SP1, SP6, SPAG9, SPINT1, SPINT2, SPPL2A, SPTAN1, SQLE, SQSTM1, SREBF1, SREBF2, SSR1, SSR2, ST13, ST14, STARD10, STARD4, STAU1, STK10, STS, STT3A, STT3B, SULF2, SUN2, SURF4, SYNE2, SYT16, TACC1, TACC2, TACSTD2, TAGLN2, TALDO1, TBL1X, TBX3, TCEAL9, TEAD1, TENM3, TENT5A, TES, TET2, TFAP2C, TFCP2L1, TFPI, TFRC, TGFBR3, TGM2, TGOLN2, THRB, THSD7A, TIMP2, TIMP3, TINAGL1, TJP2, TJP3, TM7SF3, TM9SF3, TMBIM1, TMBIM6, TMED10, TMED5, TMED7, TMED9, TMEM131, TMEM132A, TMEM43, TMEM59, TMOD3, TMSB10, TMT1A, TNFRSF1B, TNFRSF21, TNPO1, TNS3, TOR1AIP2, TPD52, TPD52L2, TPM1, TPM4, TPT1, TRAK1, TRAM1, TRAM2, TRIM29, TRIO, TRIP12, TRPV2, TSC22D1, TSPAN14, TSPAN15, TSPYL1, TTC3, TUBB4B, TUBB6, TUSC3, TXNRD1, UBA52, UBASH3B, UBR1, UGGT1, UHMK1, UNC13D, UPP1, UQCRC1, USP47, USP8, VAMP3, VAT1, VGLL1, VMP1, VPS13C, VSIR, VWA1, WDR1, WLS, WSB1, XAGE2, XAGE3, YAP1, YIPF6, YWHAB, ZBTB10, ZDHHC5, ZFAT, ZNF292, ZNF468, ZSWIM8

Column: mmc5.csv--Adaptation_DEG_1275
Caption: morphology. We performed Click-clustering analysis of differentially expressed genes (DEGs) across the adaptation phase (**Data S4**)  Data S4. Differentially expressed genes from H9 day 4, TSC media adaptation (p0–p6), and fully adapted hPSC-derived TSCs, related to Figures 4D, 4E, and S3C
Genes (1257): AARS1, ABCA1, ABCC2, ABCG1, ABCG2, ACAT2, ACLY, ACOX1, ACSL1, ACSL3, ACSL4, ACSS2, ACTB, ACTC1, ACTG1, ACTN1, ACTN4, ADAM10, ADAM15, ADAM19, ADAM8, ADAM9, ADAMTS1, ADAMTS12, ADAMTS18, ADAMTS6, ADAMTS9, ADAMTSL4, ADAR, ADGRG6, ADGRL2, ADGRL3, ADH5, AFDN, AFF4, AGRN, AHCY, AHCYL1, AHNAK, AIF1L, AKAP12, AKAP13, AKAP9, AKR1B1, ALAS1, ALCAM, ALDH1A1, ALDOA, ALPK2, AMD1, AMOT, AMOTL1, AMOTL2, ANK3, ANKRD1, ANKRD50, ANKS1A, ANLN, ANO6, ANXA1, ANXA2, ANXA3, ANXA5, ANXA6, AP2B1, AP2M1, APLP2, APOE, APP, ARHGAP18, ARHGAP28, ARHGAP29, ARHGAP5, ARHGDIB, ARID3A, ARL6IP1, ARPP19, ARRB1, ARRDC3, ARRDC4, ASAH1, ASPH, ATF4, ATF7IP, ATP13A3, ATP1A1, ATP1B1, ATP1B3, ATP2B1, ATP2B4, ATP5F1A, ATP5F1B, ATP6V1E1, ATRX, ATXN1, AXL, AZIN1, B2M, BASP1, BCAT1, BCL2L1, BCR, BHLHE40, BIRC6, BLTP1, BNC2, BZW2, C12orf75, C1QBP, C1orf115, C2orf72, CA12, CADM1, CALD1, CALM1, CALM2, CALM3, CALR, CALU, CAMK2D, CANX, CAP1, CAPN1, CAPN2, CAPN6, CAPRIN1, CARHSP1, CAST, CAVIN1, CBX5, CBX6, CCDC14, CCDC6, CCDC88A, CCKBR, CCNB1, CCND1, CCND2, CCNE1, CCNG1, CCNG2, CCNI, CCR7, CCT2, CCT3, CCT4, CCT5, CCT6A, CCT7, CCT8, CD109, CD164, CD24, CD46, CD55, CD59, CD63, CD74, CD9, CDC37, CDC42, CDC50A, CDCP1, CDH1, CDH11, CDH3, CDH5, CDK2, CDK6, CDKN1A, CDKN1C, CDON, CDV3, CEBPA, CEMIP2, CENPF, CEP85, CERS6, CFL1, CGNL1, CHCHD2, CHD4, CHD7, CHD9, CHPF, CIRBP, CITED2, CLCN5, CLDN11, CLDN4, CLDN6, CLDN7, CLIC1, CLIC4, CLIP1, CLMP, CLTC, CLU, CMTM6, CNN2, CNN3, CNTN1, CNTNAP2, COL11A1, COL12A1, COL17A1, COL18A1, COL1A1, COL1A2, COL2A1, COL3A1, COL4A1, COL4A2, COL4A5, COL4A6, COL5A1, COL5A2, COL6A1, COL6A3, COL6A6, COL9A3, COLEC12, CORO2A, COTL1, CPD, CPE, CRABP2, CRIM1, CRISPLD2, CRMP1, CRTAP, CRYBG1, CRYBG2, CSDE1, CSE1L, CSF3R, CSRP1, CST3, CTDSPL, CTHRC1, CTNNA1, CTNNAL1, CTNNB1, CTNND1, CTSB, CTSC, CTSH, CTSL, CTSV, CTTN, CTTNBP2, CXCL12, CYB5B, CYB5R1, CYP11A1, CYP19A1, CYP1A1, CYP1B1, DAB2, DACT1, DAG1, DBI, DCAF6, DCN, DCP2, DDB1, DDR1, DDX17, DDX21, DDX3X, DDX5, DDX6, DEPP1, DHCR24, DHCR7, DHX9, DICER1, DKK3, DLG1, DLG5, DMXL2, DNAJA1, DNAJC10, DNAJC3, DNMT1, DNMT3B, DOCK9, DOK4, DPP4, DPYSL2, DPYSL3, DSC2, DSC3, DSG2, DSG3, DSP, DST, DUSP4, DUSP5, DYNC1H1, DYNC2H1, DYSF, EDEM1, EDNRB, EEF1A1, EEF1B2, EEF2, EFNB1, EFNB2, EGFR, EGLN1, EGLN3, EI24, EID1, EIF2S2, EIF2S3, EIF3A, EIF3B, EIF3E, EIF4B, EIF4G1, EIF4G2, EIF5A, ELOVL1, ELOVL5, EML4, EMP1, EMP2, ENAH, ENC1, ENDOD1, ENO1, ENPEP, EPAS1, EPB41L3, EPB41L4B, EPCAM, EPHB4, EPRS1, ERBB3, ERRFI1, ERVFRD-1, ERVH48-1, ERVW-1, ETF1, EYA1, EZR, F2RL1, F3, FABP7, FADS1, FADS2, FAM107B, FAR2, FARP1, FASN, FAT1, FAT2, FBLN1, FBN1, FBN2, FDFT1, FDPS, FGFR1, FGFR2, FHDC1, FKBP10, FKBP4, FLNA, FLNB, FLNC, FLRT2, FLRT3, FN1, FNDC3A, FNDC3B, FOLR1, FOXO4, FRAS1, FREM2, FRMD6, FSCN1, FST, FSTL1, FTH1, FTL, FURIN, FUT8, FZD5, FZD6, G3BP1, GAB2, GABARAPL1, GABRP, GALNT1, GALNT10, GALNT2, GAPDH, GARS1, GASK1B, GATA2, GATA3, GCM1, GCN1, GDF15, GDI2, GIPC1, GJA1, GJA5, GLB1, GLDC, GLG1, GLIPR1, GLO1, GLUL, GM2A, GNA12, GNAS, GNS, GOLGA4, GOLGB1, GPC1, GPC3, GPR155, GPRC5A, GPX4, GRAMD2A, GREB1L, GRHL1, GRN, GSE1, GSN, GSTP1, GUCY1A1, GULP1, GYG1, H1-2, H1-4, H1-5, H2AC11, H2AZ1, H2BC12, HACD3, HAND1, HAPLN1, HAS2, HDGF, HDLBP, HECTD1, HELZ, HEPH, HERC1, HES2, HEXB, HEY1, HIC2, HIF1A, HIPK3, HLA-B, HLA-C, HMGA1, HMGA2, HMGB3, HMGCR, HMGCS1, HMOX1, HNRNPA1, HNRNPA2B1, HNRNPAB, HNRNPC, HNRNPDL, HNRNPF, HNRNPH1, HNRNPK, HNRNPM, HNRNPR, HNRNPU, HPGD, HSD17B1, HSD3B1, HSP90AA1, HSP90AB1, HSP90B1, HSPA2, HSPA4, HSPA8, HSPA9, HSPB1, HSPB8, HSPD1, HSPG2, HSPH1, HUWE1, HYCC1, HYOU1, IARS1, IARS2, ID1, ID2, IDH1, IDI1, IFI6, IFITM3, IGDCC3, IGF1R, IGF2, IGF2BP1, IGF2R, IGFBP2, IGFBP3, IGFBP5, IGFBP7, IGFBPL1, IGSF3, IL6ST, ILF2, ILF3, IMPDH2, INPP5D, INSIG1, INSR, IPO5, IQGAP1, IRF6, IRS1, ISG15, ISYNA1, ITCH, ITGA1, ITGA2, ITGA3, ITGA5, ITGA6, ITGA9, ITGAV, ITGB1, ITGB1BP1, ITGB4, ITGB5, ITGB6, ITIH5, ITM2C, ITPR2, ITPRID2, ITSN1, IVNS1ABP, JPT2, JUN, JUND, JUP, KANK4, KATNBL1, KCNJ2, KCNMA1, KCTD12, KDM1A, KDM6A, KIAA0040, KIDINS220, KIF1C, KIF26B, KIFAP3, KLHL4, KMT2C, KPNA2, KPNB1, KRT18, KRT19, KRT23, KRT7, KRT8, KTN1, L1TD1, LAMA1, LAMA5, LAMB1, LAMB2, LAMB3, LAMC1, LAMC2, LAMP2, LAPTM4B, LASP1, LAYN, LBH, LCP1, LDHA, LDHB, LDLR, LEPROT, LGALS1, LGR4, LIMA1, LIN28A, LIPA, LIPG, LIX1, LMNA, LMNB1, LMNB2, LMO4, LNPEP, LPCAT2, LPP, LRATD2, LRP1, LRP10, LRP1B, LRP2, LRPAP1, LRPPRC, LRRC59, LRRN1, LRRN4, LSS, LTBP1, LUM, LY6E, LYN, LYPD6, LYPD6B, MACC1, MACF1, MACIR, MAGED1, MAGED2, MAGI2, MALT1, MAN1A1, MAN1A2, MAN2A1, MANBA, MAOA, MAP1B, MARCKSL1, MARS1, MBNL3, MCFD2, MCL1, MCM3, MCM4, MCM5, MCM7, MDH2, MDK, MDM2, MED12L, MED13, MED13L, MEIS1, MEST, MGAT1, MGAT4A, MGLL, MIB1, MICALL1, MID1, MME, MMP14, MMP2, MORC4, MORF4L2, MPP1, MPZL1, MRGPRX1, MSMO1, MSN, MSX2, MTPN, MTUS1, MUC15, MVD, MVP, MX1, MXRA5, MYBL2, MYCN, MYH10, MYH14, MYH9, MYL6, MYLIP, MYLK, MYO10, MYO1C, MYO1D, MYO7A, MYO9B, MYOF, NABP1, NACA, NARS1, NASP, NAV2, NCOA3, NCOA4, NDNF, NDST1, NECTIN3, NEDD9, NES, NET1, NEU1, NF1, NF2, NFE2L3, NHSL2, NIBAN2, NID2, NKTR, NLRP2, NLRP7, NNT, NONO, NOTCH2, NPEPPS, NPM1, NQO1, NR6A1, NREP, NRIP1, NRP1, NT5E, NTRK2, NUAK1, NUCB2, NUCKS1, NUCLEOLIN, NUFIP2, NUP50, OAT, OAZ1, ODC1, OLFML3, OLR1, OS9, OSBPL9, OVOL1, OXTR, P4HB, PABPC1, PAICS, PALS2, PAM, PAPOLA, PAPPA, PAPPA2, PAQR8, PARP1, PCDH1, PCDH18, PCDH7, PCDH9, PDE3A, PDE4D, PDE5A, PDHA1, PDIA3, PDIA4, PDIA6, PDLIM1, PDLIM5, PDZRN3, PEBP1, PEG10, PELI1, PERP, PFKP, PFN1, PFN2, PGAP1, PGF, PGK1, PHACTR2, PHGDH, PHIP, PHLDA1, PHLDB2, PIEZO1, PIEZO2, PIK3C2A, PIK3R1, PINK1, PIR, PJA1, PJA2, PKM, PKP2, PLAU, PLCXD3, PLD3, PLEC, PLEKHA5, PLEKHA6, PLEKHB2, PLK2, PLPP3, PLS3, PLSCR5, PLXDC2, PLXNB2, PMEL, PMP22, PODXL, PON2, PPFIA1, PPFIBP1, PPIA, PPM1B, PPP1CB, PPP1CC, PRC1, PRDX1, PRDX4, PRDX5, PRDX6, PRICKLE2, PRKAR1A, PRKCH, PRKDC, PRMT1, PRNP, PRRC2C, PRSS12, PRSS23, PRTG, PRXL2A, PSAP, PSG2, PSG4, PSG5, PSG6, PSMD1, PSMD2, PSTPIP2, PTBP1, PTEN, PTGES, PTGFRN, PTK7, PTMA, PTN, PTPN13, PTPRF, PTPRU, PTTG1IP, PXDN, PYGL, QSOX1, RAB11FIP1, RAB11FIP4, RAB31, RAB3B, RACK1, RAD23B, RAI14, RALBP1, RAMP1, RAN, RANGAP1, RAPGEF1, RASA1, RASAL2, RASGRF2, RBBP7, RBFOX2, RBM47, RBMX, RCOR1, RDX, RELN, RESF1, RGS16, RHOA, RHOB, RHOBTB3, RHOC, RHOU, RIMS2, RIPOR2, RND3, RNF141, RNF152, RNF213, ROBO1, ROR1, RP2, RPL10, RPL10A, RPL11, RPL12, RPL13, RPL13A, RPL14, RPL15, RPL18, RPL18A, RPL19, RPL21, RPL23, RPL23A, RPL24, RPL26, RPL27, RPL27A, RPL28, RPL29, RPL3, RPL30, RPL32, RPL34, RPL35, RPL35A, RPL37, RPL37A, RPL38, RPL4, RPL5, RPL6, RPL7, RPL7A, RPL8, RPL9, RPLP0, RPLP1, RPLP2, RPN1, RPN2, RPS11, RPS12, RPS13, RPS14, RPS17, RPS18, RPS19, RPS2, RPS20, RPS21, RPS23, RPS24, RPS27A, RPS3, RPS3A, RPS5, RPS6, RPS6KA3, RPS6KA4, RPS7, RPS8, RPS9, RPSA, RRM2B, RTN4, RXRA, S100A10, S100A11, S100A14, S100A16, S100A4, S100A6, S100A9, S100P, SACS, SAE1, SALL4, SARS1, SAT1, SBF2, SC5D, SCARB2, SCD, SCRN1, SCUBE3, SDC3, SDC4, SDCBP, SEC23A, SECISBP2L, SEMA3C, SEMA4C, SEMA5A, SEMA6A, SEMA7A, SEPTIN2, SEPTIN8, SEPTIN9, SERBP1, SERINC1, SERINC5, SERPINB9, SERPINE1, SERPINE2, SERPINH1, SESN3, SET, SF3B1, SFN, SFPQ, SFRP1, SFT2D2, SGK1, SGPP1, SH2D4A, SH3BGRL2, SH3BP5, SH3GLB2, SHC1, SHISA2, SHISA5, SIAH1, SIAH2, SIGLEC6, SIPA1L2, SKP2, SLC12A2, SLC16A1, SLC16A3, SLC17A5, SLC1A3, SLC20A2, SLC25A3, SLC27A6, SLC2A1, SLC2A13, SLC2A3, SLC2A8, SLC35B4, SLC35F2, SLC38A1, SLC38A2, SLC39A8, SLC3A2, SLC40A1, SLC43A2, SLC44A2, SLC4A2, SLC5A3, SLC5A6, SLC6A6, SLC7A2, SLC7A5, SLC7A7, SLC7A8, SLC8A1, SLC9A7, SLIT3, SLK, SMAD2, SMARCA1, SMARCA2, SMARCC1, SMG1, SMS, SNAI2, SND1, SNX2, SNX5, SON, SORL1, SORT1, SP6, SPAG9, SPARC, SPARCL1, SPECC1, SPINT1, SPINT2, SPOPL, SPP1, SPTAN1, SPTBN1, SQLE, SQSTM1, SRC, SREBF1, SRPK1, SRRM2, SRSF1, SRSF11, SRSF2, SRSF3, SSR3, ST13, ST14, STARD4, STARD7, STAT1, STIP1, STMN1, STMN2, STOM, STON2, STS, STT3A, STT3B, SUCO, SULF2, SURF4, SYNE1, SYNE2, SYT14, TACC1, TACC2, TACSTD2, TAGLN, TAGLN2, TALDO1, TANC2, TAOK1, TARS1, TBC1D1, TBL1XR1, TBX3, TCF4, TCP1, TEAD1, TEAD3, TENM3, TENM4, TENT5A, TFAP2C, TFCP2L1, TFPI, TFRC, TGFBI, TGFBR1, TGFBR3, TGM2, THBS1, THRB, THSD4, THSD7A, TIMP1, TIMP3, TINAGL1, TJP2, TKT, TLE3, TLE4, TLN1, TLN2, TLR7, TM7SF3, TMBIM1, TMBIM6, TMED10, TMED2, TMEM123, TMEM154, TMEM200A, TMEM97, TMOD3, TMPO, TMSB10, TMSB4X, TMT1A, TMTC2, TMX4, TNC, TNFRSF10B, TNFRSF19, TNFRSF1B, TNFRSF21, TNPO1, TNS3, TOP2A, TP53INP1, TPD52L2, TPI1, TPM1, TPM3, TPM4, TPR, TPT1, TPX2, TRIB2, TRIM24, TRIM28, TRIM33, TRIM55, TRIM71, TRIO, TRIP12, TRPM7, TRPV2, TTC3, TUBA1A, TUBA1B, TUBA1C, TUBB, TUBB2B, TUBB4B, TUBB6, TUFM, TXNIP, TXNRD1, TYRO3, UBA52, UBASH3B, UBB, UBC, UBL3, UBR4, UBR5, UCHL1, UFM1, UGP2, UNC13D, UNC5C, UPP1, USP22, USP34, USP9X, UTRN, VAT1, VAV3, VCAN, VCL, VCP, VDAC1, VEGFA, VGLL1, VGLL3, VIM, VLDLR, VMP1, VPS13C, VTCN1, VWA1, WDFY3, WDR1, WLS, WNT5A, WSB1, XAGE2, XBP1, XPO1, XPOT, XRCC5, XRCC6, YAP1, YBX1, YTHDF2, YWHAB, YWHAE, YWHAH, YWHAZ, ZC3H12C, ZDHHC20, ZFP42, ZMAT3, ZNF114, ZNF292, ZNF462, ZNF521, ZNF532, ZNF608
